Source: Rummagene, which extracts columns of genes from supplementary tables. Genes are given as human symbols even where the study used another organism, and not in the table's order.

Genes (879): AARSD1, AATF, ABCA10, ABCA6, ABCB8, ABCC5, ABCC6, ABHD6, ABHD8, ABO, ABRAXAS1, ACAD10, ACAP2, ACBD3, ACD, ACKR3, ACOT2, ACOT4, ACVR1B, ACVR2A, ADAMTS2, ADAMTS8, ADCK1, ADD1, ADK, ADPGK, ADRB2, AFF4, AIMP2, AKIRIN1, ALDH18A1, ALOX5, ALPK1, AMT, ANKEF1, ANKRD13A, ANKRD17, ANKRD26, ANKRD34B, ANKRD44, ANKRD46, AP3M1, AP4M1, AP4S1, APOBEC3D, AQP11, ARCN1, ARF1, ARFGEF2, ARID3B, ARID4B, ARIH2, ARK2C, ARL6IP5, ARPC5, ASAP1, ASCC2, ASGR2, ASXL1, ATF7IP, ATG12, ATG4D, ATG9A, ATP2A1, ATP5IF1, ATP6V1G1, ATP8B1, ATP8B2, ATPSCKMT, AXIN1, B3GAT1, B3GNT5, B4GALT3, B4GALT5, BAG5, BAK1, BAZ1B, BBS9, BCKDHB, BCL2L1, BCL2L13, BCL7B, BEST1, BIK, BIRC5, BIRC7, BLTP3B, BNIPL, BOK, BPTF, BRAT1, BRCA1, BTAF1, BTBD8, BTN3A3, BTNL3, BTNL8, BYSL, C14orf132, C1QTNF4, C20orf203, C22orf15, C3orf62, C5, C5orf22, CAAP1, CACNA2D2, CALM1, CAPZA2, CARD9, CARHSP1, CATIP, CBLL1, CBX8, CBY1, CC2D2A, CCDC117, CCDC17, CCDC200, CCDC71, CCDC91, CCNA2, CCT5, CD177, CD40, CDC42SE1, CDH13, CDH2, CDK14, CDK5RAP2, CEMIP, CEP57, CEP57L1, CEP89, CERK, CES1, CFAP100, CHMP2A, CHMP2B, CHMP7, CHP1, CHST15, CIB1, CILK1, CKM, CLEC2D, CLP1, CLU, CMAS, CMTM5, CNFN, CNOT1, CNOT9, COA4, COA6, COG6, COG7, COL19A1, COMMD7, COPA, COPS3, COPS7A, CORO6, COX6B1, CRAT, CREM, CRISP2, CRISP3, CRKL, CRYZL1, CSE1L, CSF3R, CSNK1E, CSRNP2, CSTF3, CTBS, CXCL5, CYB5R5, CYGB, CYP2S1, CYSTM1, DAGLA, DALRD3, DAZAP2, DCAF12, DCAF4, DCAF8, DCTN5, DDX59, DENND4B, DEPP1, DFFA, DHDDS, DHRS4L2, DHRS7, DHX37, DISC1, DMKN, DMTN, DMXL2, DNAAF1, DNAAF5, DNAH11, DNAJB12, DNAJB13, DNAJB2, DNAJC8, DOCK10, DRC12, DRD4, DST, DVL3, DYM, DYNLT5, EARS2, ECH1, ECI2, ECPAS, EDEM1, EEPD1, EFCAB5, EFEMP2, EHBP1, EHHADH, EIF2B5, EIF3C, EIF3CL, EIF3M, EIF4A1, EIF4H, ELF3, ELMOD3, ENO3, ENTPD6, ENTREP3, ERBB3, ERCC1, ERCC2, ERCC6L2, EREG, ERN1, ERO1A, ETV6, EVC, EXOC3L2, EXTL2, EXTL3, F13A1, FADS3, FAM114A1, FAM13A, FAM151B, FAM204A, FAM20C, FAM241A, FAM3D, FAM76B, FBL, FBXL4, FBXW2, FCGBP, FDPS, FECH, FEZ2, FGD2, FGD3, FGF11, FGFRL1, FICD, FKBP4, FKBP9, FKBPL, FLT1, FNDC8, FOXRED2, FRG1, FRMD4A, FSTL3, FUT8, G0S2, GALK2, GALNT12, GATAD2A, GBA1, GDF11, GDPGP1, GEM, GEMIN2, GGA2, GGPS1, GIGYF1, GIPC3, GIT2, GLT1D1, GMEB2, GMFG, GNB1L, GNB4, GNL1, GNPAT, GPATCH1, GPR135, GPR161, GRAMD4, GRK7, GRTP1, GSTK1, GTF2H3, GTF3C3, GTSF1, GYS1, GZMM, H2AZ2, H2BC18, HAPLN3, HAUS6, HBM, HBQ1, HDDC2, HERPUD2, HGH1, HGSNAT, HIVEP2, HLA-DQB1, HLA-E, HM13, HNRNPH1, HOMER2, HOXB7, HROB, HS3ST1, HSD17B11, HSDL1, HSF2BP, HSPA8, HSPG2, HTRA3, HYCC2, HYKK, IBA57, ICAM3, ICAM5, IFNL1, IKBKE, IL12RB2, IL18, IL1B, IMPG2, INCENP, INIP, INTS12, INTS4, INTS8, IQCE, IRF4, ISOC1, ITGAL, ITGB2, ITPRIPL2, JHY, JSRP1, KAT6A, KCNC3, KCNMB4, KDELR2, KHDC1, KIAA0232, KIR3DL1, KLC1, KLC3, KLHDC8A, KLHL27, KLRB1, KPNA2, KRT77, KRTCAP2, L3HYPDH, L3MBTL1, L3MBTL2, LAG3, LAMC3, LCMT2, LDHC, LFNG, LGMN, LGR4, LIN7C, LIPH, LITAF, LLGL1, LMF1, LMNB1, LONP2, LPAR2, LRFN1, LRGUK, LRRC37A2, LRRC47, LSM14A, LURAP1L, LYNX1, LYSMD1, MAG, MAGI2, MAGI3, MALT1, MANBAL, MAP1A, MAP2K1, MAP2K4, MAP3K13, MAP3K20, MAPK7, MAPK8, MAPKAP1, MARK4, MAST2, MBD5, MBTPS1, MCCC1, MCM2, MCM3AP, MCM6, MCMBP, MDH1, MDM4, MED11, MED25, MED27, MESD, METTL26, METTL4, MGME1, MINDY1, MINK1, MIS18A, MMP24, MMP24OS, MMUT, MNAT1, MOCS3, MOSPD3, MOV10L1, MPHOSPH6, MPHOSPH9, MPI, MPZL2, MPZL3, MRFAP1, MRPL42, MRPL54, MRPS26, MSL2, MTMR12, MTMR2, MTMR3, MTOR, MYH11, MYL12B, MYO18A, MYO1H, MYRF, MZF1, N4BP2, N4BP2L2, NAA60, NAF1, NANP, NAPSA, NARF, NARS1, NBPF1, NBR1, NCKIPSD, NCOA3, NCSTN, NDST1, NDUFA3, NDUFAB1, NDUFAF3, NDUFB6, NDUFS4, NECAB2, NEFH, NEK1, NFIX, NFKBIA, NHERF4, NHLH1, NIBAN3, NICN1, NIPSNAP1, NLE1, NLRC4, NMB, NOL4L, NPIPB7, NQO1, NRF1, NRP2, NRXN1, NSL1, NT5DC4, NT5M, NTN5, NUB1, NUBP1, NUCKS1, NUDC, NUP133, NUP37, OBSCN, OCIAD1, ORC4, OSBPL1A, OSBPL3, OSGIN1, OXNAD1, P2RY2, P4HA2, P4HTM, PAFAH2, PALB2, PARVA, PATL2, PAX8, PBX3, PCDH9, PCGF3, PCOLCE, PCP2, PDSS2, PDZK1IP1, PEAK3, PEG10, PEX14, PFN1, PGD, PGM2L1, PHF19, PHKG1, PHLPP2, PI4KA, PILRB, PIP4K2C, PIP4P2, PITPNA, PKD2L1, PKP3, PLBD1, PLCB2, PLEK, PLK1, PM20D1, PMEPA1, PML, PNPO, POLA2, POLR1B, POLR1G, POLR1H, POLRMT, POU6F1, PPIL2, PPIL6, PPME1, PPOX, PPP1R9A, PPP6C, PRDM5, PRDX5, PRICKLE4, PRKG1, PRMT2IP, PRMT7, PRNP, PRORP, PRPF31, PRPF8, PRR16, PSENEN, PSMC6, PSMD12, PSMD5, PSMD8, PSME3IP1, PSTPIP1, PTBP2, PTEN, PTPA, PTPN22, PTPRG, PVALB, PYGB, QRICH1, QRSL1, RAB25, RAD51AP1, RAD51D, RANGAP1, RAPGEF6, RAPH1, RASA2, RASA3, RBM23, RC3H2, RDH10, RELL1, RETREG2, RETSAT, RHEBL1, RHPN2, RINL, RIPOR1, RNASE2, RNASE3, RNASET2, RNF112, RNF123, RNF31, RNF39, RNF4, RNF7, RNPEP, RPAIN, RPP25L, RPP30, RPS6KA1, RPS6KA2, RRP1B, RTN4, RTN4IP1, RUNDC1, RUNX1, RUVBL2, RYBP, S100A1, S100A13, S100A6, S100P, S1PR3, S1PR5, SAMD4B, SAP18, SCAF11, SCAMP1, SCARB1, SCD5, SDF4, SDHAF3, SDHAF4, SDR39U1, SEC22A, SECISBP2, SECISBP2L, SELL, SEMA6C, SENP7, SERINC1, SERPING1, SESN1, SETD6, SFMBT2, SH2B1, SH2B3, SH2D4A, SH3GLB2, SHLD2, SIK3, SIMC1, SIPA1L2, SIRPG, SIRT2, SIRT5, SLC14A1, SLC20A1, SLC22A4, SLC22A5, SLC27A5, SLC2A5, SLC30A6, SLC35E3, SLC35G3, SLC41A1, SLC5A11, SLC60A1, SLC67A2, SLC6A13, SLC71A1, SLC75A1, SLC9A3, SLCO4C1, SLFN12L, SMARCA4, SMG7, SMG9, SMIM43, SMURF1, SNCA, SNRNP25, SNRNP70, SNW1, SNX5, SOCS6, SORD, SPAG7, SPG11, SPTB, SPTLC1, SPTSSA, SS18, SSNA1, SSR1, STAG3, STING1, STK36, STMN1, STOML1, STT3A, STX4, STXBP2, SUMO3, SUOX, SYNC, SYNM, SYTL1, TAF1C, TAGAP, TAPBPL, TBC1D16, TBC1D4, TBC1D5, TBP, TCF7L1, TCHP, TCL1A, TCTA, TEK, TET3, TFF3, TFR2, TGFA, TGS1, THAP4, THAP6, THAP9, TIMM21, TIPE1, TM4SF19, TM9SF2, TM9SF4, TMEM106A, TMEM106C, TMEM126B, TMEM163, TMEM165, TMEM186, TMEM80, TMEM86A, TMPO, TMX2, TNFRSF17, TNFSF8, TNXB, TP53BP1, TP53I11, TPD52L1, TRAM1, TRAPPC14, TRAPPC8, TRIM28, TRIP6, TRIT1, TRMT10C, TRPC1, TSG101, TSPAN4, TSSC4, TTBK2, TTC24, TTC7B, TTYH3, TUBA4A, TUBB4A, TUBB6, TUBGCP2, TUFM, TXN, UBA6, UBA7, UBALD2, UBE2E3, UBE2M, UBE3B, UBR1, UBR7, UBXN11, UBXN2A, UBXN7, UBXN8, UCP2, UCP3, UFD1, UNC45B, UQCC1, USF1, USP3, USP4, UTP23, UVRAG, VAT1, VCP, VDR, VIRMA, VPS13A, VPS33B, VPS53, VRK1, WASHC5, WDR6, WDR81, WEE1, WRAP53, WWC1, XAB2, XKR9, XPC, XRN2, YIPF4, YPEL2, YPEL4, YWHAE, YY1AP1, ZBTB35, ZBTB4, ZBTB7A, ZC3H15, ZC3H8, ZDHHC12, ZDHHC5, ZFYVE1, ZFYVE16, ZKSCAN1, ZMAT5, ZMYM1, ZMYND15, ZNF10, ZNF101, ZNF107, ZNF132, ZNF134, ZNF138, ZNF140, ZNF169, ZNF17, ZNF224, ZNF3, ZNF324B, ZNF333, ZNF341, ZNF440, ZNF497, ZNF507, ZNF511, ZNF548, ZNF552, ZNF57, ZNF587B, ZNF646, ZNF660, ZNF69, ZNF776, ZNF814, ZNF837, ZNFX1, ZSCAN2, ZSCAN21, ZSCAN22, ZUP1
Column: MCO2-6-e70473-s001.xlsx-Supplementary_Data_15-Unnamed_37

Genes (755): ABCA1, ABCA10, ABHD15, ADAM19, ADAMTS2, ADAMTS6, ADM2, AGER, AGO4, AGPS, AIF1, AK4, ALDH8A1, ALKAL2, ALKBH8, ALS2CL, AMT, ANAPC5, ANKLE1, ANXA2R, ANXA6, AOPEP, AP2B1, AP3S2, APH1A, APOBEC3C, APOM, APPL2, ARCN1, ARF6, ARG1, ARHGAP26, ARHGAP5, ARHGEF5, ARID4B, ARL2, ARMC12, ARPIN-AP3S2, ASAH2B, ATF6B, ATP1B2, ATP2B2, ATP6V0B, ATP6V1E1, AURKC, B3GNT2, BATF, BCAS3, BCDIN3D, BCL3, BIRC3, BMP8A, BNIPL, BORCS8-MEF2B, BPNT1, BPTF, BRAF, BRAT1, BRD10, C16orf54, C1QTNF4, C2CD3, C2orf76, C3orf38, C4A, C4B, C4BPA, C5, CACNG6, CALCOCO1, CALCRL, CALML4, CALY, CAMK2D, CARD19, CARMIL1, CASP10, CASP8, CAST, CAVIN3, CBLL1, CC2D2A, CCDC112, CCDC30, CCDC88A, CCNA2, CCNI, CCR1, CCT2, CD300LF, CD46, CDC42BPG, CDC42EP2, CDC42SE1, CDCA5, CDK2AP2, CDKN2AIP, CENPK, CENPQ, CEP170, CEP89, CERK, CERS4, CHD1, CHRNA2, CHST13, CIMAP2, CIROZ, CLEC11A, CLN3, CLN6, CLP1, CLPTM1L, CLTCL1, CLU, CMC1, CNGA1, CNKSR1, CNOT4, CNOT8, COL4A2, COL7A1, COMMD8, COPRS, COQ7, CORIN, CORO1C, COX7A2L, CPA3, CPM, CPPED1, CRCP, CREG1, CRYBG2, CSDC2, CSK, CSNK2A1, CSTF2T, CSTF3, CTLA4, CTSW, CUEDC2, CYB5R1, CYC1, CYP21A2, CYP2C8, CYP2D6, CYP2D7, CYTH2, CYTIP, DALRD3, DAP, DCK, DCLRE1B, DCUN1D1, DDHD2, DDT, DESI1, DHCR24, DHTKD1, DLG1, DLG2, DNAAF10, DNAJC18, DNASE1L3, DNTTIP1, DPH3, DPM3, DRAM1, DRAM2, DRC3, DTX2, EBF1, ECHDC1, ECHS1, EFNA1, EGR3, EIF3B, EIF4E2, EIF4EBP2, ELANE, ELMOD3, ELOVL1, EMC2, ENOPH1, ENOSF1, ENTREP3, EOMES, EPHA1, EPS15L1, ERBIN, ERRFI1, ETV6, FAAP24, FAM178B, FAM53C, FAM81A, FAR1, FBXL6, FBXO40, FCGR1A, FCGR2B, FERRY3, FGF11, FGFBP3, FIBP, FLACC1, FLOT1, FPR1, FREY1, FTCD, FUOM, G3BP1, GABARAPL2, GATA3, GDE1, GDPD3, GEM, GEMIN5, GFPT1, GFPT2, GGPS1, GGT1, GGT7, GNGT2, GNL1, GNPTAB, GOLGB1, GPAA1, GPR153, GPR25, GPRC5B, GPX1, GRN, GRWD1, GSDME, GSTT1, GTF2E1, GTF2H1, GTF3C1, H2AC6, H4C5, H4C8, HACD2, HARS1, HBS1L, HBZ, HCLS1, HDDC3, HEG1, HEXB, HIPK1, HK3, HLA-B, HLA-E, HLA-F, HLA-G, HNRNPDL, HOXA1, HOXA2, HOXA3, HOXA5, HOXB3, HOXB4, HRH4, HSD17B4, HSF2, HSPH1, HYCC2, HYKK, IDH1, IFIT1, IL15, IMP4, IMPACT, INAVA, INCENP, ING2, INKA2, INO80, INO80C, INO80E, IPO13, IPO8, IQCE, IQGAP1, IRF2BPL, ISOC1, ITCH, ITGAL, ITGAX, ITPKA, ITPRIPL1, JMY, KAT8, KCNMB1, KCNQ1, KCTD15, KHDC1, KIF13A, KIR2DL3, KLHL23, KLHL5, KLHL6, KNOP1, KPNA2, KRTCAP2, LAMA5, LAPTM4A, LARP1B, LARS1, LFNG, LGALSL, LILRB3, LIMK2, LINGO3, LMBR1L, LMF2, LRP8, LRRC56, LRRC75B, LRWD1, LTB4R, LTBP4, LY96, LYSMD1, LYST, LZTS2, MAF1, MAFB, MAGI2, MANBAL, MAP1A, MAP1B, MAP3K11, MAP3K6, MAP3K7, MAP3K7CL, MAPDA, MAPK11, MAPK3, MAPK8, MARCO, MAT2A, ME3, MED23, MED6, MED8, MED9, MEI1, METTL6, MICAL2, MICAL3, MIF, MIS18BP1, MKNK2, MKS1, MLYCD, MMP23B, MMUT, MOB1B, MPL, MPO, MPP3, MPPED2, MRPL16, MRPL51, MRPS7, MRS2, MSL2, MTMR11, MTMR12, MYBPC3, MYO1E, N4BP2L1, NAA20, NAALADL1, NAGA, NAT14, NCAPD3, NCF1, NCOA3, NCOA5, NDC80, NDST2, NDUFAF1, NDUFAF3, NDUFAF5, NDUFAF8, NEFH, NEURL1, NFKB1, NFU1, NFXL1, NHLRC1, NICN1, NIPAL1, NKAPL, NKIRAS2, NLRP1, NOAZFP, NPLOC4, NR6A1, NSMAF, NSUN3, NUCKS1, NUP37, NUP85, NUSAP1, NUTM2B, OGFOD1, OPRL1, OSBPL3, OTUD7B, OTULIN, P3H2, PACC1, PADI4, PAGR1, PAOX, PAQR9, PARG, PARP9, PATZ1, PCNX3, PDCD6, PDCD6IP, PDHB, PDK2, PDPK1, PDZK1IP1, PELI1, PERP, PGAM5, PGGT1B, PHB1, PHETA2, PHF14, PHF19, PHKG1, PIAS1, PIGU, PIK3IP1, PIK3R1, PKD1L1, PKP2, PKP3, PLAAT5, PLAC8, PLAC8L1, PLCB2, PLGLB1, PLPBP, PLVAP, PM20D1, PNMA2, PNP, POFUT4, POLA2, POLDIP2, POLR1A, POLR2J, POLR3B, POLR3G, POMGNT2, PPME1, PPP1R2, PPP3R1, PPP4C, PPWD1, PRIM1, PRIM2, PRKCA, PRKCZ, PRKD3, PRMT5, PROB1, PRPF39, PRPH2, PRSS16, PRSS35, PRSS36, PRTFDC1, PSMF1, PTEN, PTPN18, PTPRS, PTTG1, PUSL1, PYGB, QRICH1, RAB37, RAB3GAP2, RAB40B, RAD50, RAD51AP1, RAD51C, RAD52, RALGAPA1, RANBP6, RASA4B, RASSF5, RBL1, RBM23, RBM34, RBM39, RCC1, RETREG1, RETREG2, RETSAT, RFPL4A, RFT1, RGS17, RGS6, RHBDD3, RMND5A, RNASEH2B, RNASEH2C, RNASEL, RNASET2, RNF182, RNF185, RNF24, RNF4, RNF43, RPS6KA2, RTTN, RUFY3, SAMD14, SATB1, SCAMP2, SCAMP5, SCLY, SCO2, SDCCAG8, SDHAF3, SDHB, SECISBP2L, SEL1L3, SEMA6C, SENP1, SENP6, SEPHS2, SERPINB1, SETD1A, SFRP1, SGCA, SGF29, SGTB, SH3BGRL3, SHARPIN, SHLD3, SHMT1, SKA2, SKAP2, SKIC3, SLAMF1, SLBP, SLC16A5, SLC19A2, SLC22A31, SLC25A1, SLC25A19, SLC29A1, SLC30A1, SLC31A2, SLC35E1, SLC39A4, SLC40A1, SLC41A1, SLC4A4, SLC71A1, SLC7A9, SLCO5A1, SMAD7, SMARCA4, SMDT1, SMG1, SMG8, SMPDL3B, SMYD5, SNU13, SNX15, SNX32, SOBP, SOWAHC, SPATA24, SPATC1L, SPDYE3, SPN, SPP1, SPRN, SQOR, SRGAP2, SSH1, SSNA1, STAT4, STIM1, STIM2, STING1, STRADB, STRC, STX4, STX5, STX7, STXBP5, STYXL1, SULT1A2, SYT17, TACC3, TADA2A, TAF6L, TARBP1, TATDN1, TATDN3, TBC1D9B, TBCC, TBL2, TBX19, TCF7L1, TCN2, TCTA, TDP2, TFEB, TGM3, TGOLN2, THAP10, TIE1, TIGD3, TIMM10B, TIMM22, TIMM29, TIMM9, TLDC2, TLE1, TMBIM4, TMC5, TMC6, TMCO6, TMEM129, TMEM170B, TMEM177, TMEM186, TMEM216, TMEM70, TMX2, TNF, TNFRSF21, TNIK, TNIP3, TNNC2, TNRC6C, TOB1, TOGARAM1, TOLLIP, TOM1L2, TP53I11, TP53I13, TP73, TPK1, TPM2, TPO, TPRN, TPSAB1, TPSB2, TRAF3, TRAPPC13, TRAPPC9, TREX1, TRIM10, TRIM22, TRIM23, TRIM38, TRIP10, TRIT1, TRPC1, TRPM7, TRPV3, TRRAP, TRUB1, TSPOAP1, TTBK2, TTC9, TUBGCP4, TYMP, UBE2C, UBE2S, UBE3D, UBL7, UBTD2, UGP2, UNC5CL, UPK3B, UQCRB, URGCP, USP33, USP53, USP6, VAMP1, VASP, VCAN, VCF1, VMA22, VTA1, WAPL, WDR33, WRAP73, WWOX, XCR1, XKR3, XRN2, XXYLT1, YPEL3, YPEL5, ZBTB3, ZBTB34, ZC3H12A, ZDHHC5, ZFP1, ZFP28, ZFP57, ZKSCAN4, ZMPSTE24, ZNF154, ZNF254, ZNF257, ZNF425, ZNF460, ZNF507, ZNF548, ZNF562, ZNF565, ZNF583, ZNF586, ZNF611, ZNF646, ZNF654, ZNF667, ZNF672, ZNF69, ZNF706, ZNF71, ZNF717, ZNF726, ZNF780A, ZNF785, ZNF808, ZNF835, ZNF844, ZNRF1, ZP3, ZRANB1, ZSCAN16, ZSCAN29, ZSWIM1
Column: MCO2-6-e70473-s001.xlsx-Supplementary_Data_15-Unnamed_46

Genes (225): ABO, ADAM12, ADGRG1, ADH4, ADM, AGRN, AKT3, AMY2B, ANGPTL1, ANGPTL7, ANPEP, APRT, ARFIP1, ARHGAP25, ARHGEF5, ASPN, ASPSCR1, ATOX1, ATRN, ATXN2L, BOC, BTN2A1, BTN3A2, C2CD2L, CA12, CACYBP, CALCA, CALCOCO1, CANT1, CCDC134, CCL24, CCL5, CCN3, CCN4, CD101, CD109, CD164, CD28, CD38, CD5, CDC27, CDH6, CDKN1A, CELA3A, CES3, CHL1, CIT, CLEC3B, CLSTN3, CNTN4, COL6A3, COQ7, CPA2, CRACR2A, CRELD2, CRHBP, CSF1, CSF3, CTF1, CTRL, CTSE, CTSF, CTSH, CTSZ, CXCL13, DCTD, DECR1, DKKL1, DPEP2, DYNLT1, EFEMP1, EHD3, EIF4G3, ELN, ENO3, EPHX2, EPO, ERBB2, ERBB3, F11R, F2, F2R, FAM20A, FAP, FCGR2A, FCRL1, FCRL3, FGL1, FRZB, FXN, GBP4, GFRA2, GIMAP8, GIPC2, GORASP2, GPC5, GPR158, GPR15LG, GPR37, GSTM4, HLA-E, HMCN2, HPSE, HS1BP3, ICAM3, IDO1, IDUA, IGFBP3, IGSF9, IL17F, IL1R2, IL2RA, IL6ST, IL7R, IMMT, IMPA1, INHBB, INPP1, IPCEF1, ITGA2, ITGAV, KIAA0319, KLK14, KLK3, LAMA4, LILRA3, LILRB1, LILRB5, LMNB1, LMOD1, LRIG1, LRRN1, LTB, MAP4K5, MARCO, MELTF, MOCS2, NADK, NAGA, NAP1L4, NBL1, NEXN, NFU1, NHERF1, NIT1, NIT2, NPC2, NTRK2, NUDT2, PCBD1, PCOLCE, PDGFRA, PDLIM7, PIBF1, PILRA, PILRB, PNLIPRP2, PRCP, PRDX2, PRSS2, PRSS22, PRSS53, PRSS8, PRTN3, PTS, RABEPK, RABGAP1L, RALY, RELT, RGMB, RHOC, RNASE4, RPA2, RSPO3, RTBDN, SCRG1, SEL1L, SEMA3F, SERPINA4, SERPINB5, SERPINC1, SEZ6, SFRP1, SFTPA2, SKAP1, SMOC2, SMPD1, SNAP25, SNAP29, SNX15, SPARCL1, STX4, STX7, SUGP1, SULT1A1, SUOX, TACC3, TACSTD2, TAFA5, TEF, TFPI, TFRC, TGFB1, TGFB2, TGFBR1, THY1, TIMP2, TIMP3, TIMP4, TLR1, TLR3, TMEM132A, TMEM25, TNFRSF11A, TOP2B, TRIM40, TSPAN1, TSPAN8, TWF2, TYRO3, UBE2L6, UROD, VASH1, VSIR, WWP2
Column: MCO2-6-e70473-s001.xlsx-Supplementary_Data_16-Supplementary_Data_16_Significant_results_of_SMR_analysis_for_ieu-b-106_and_FinnGen_COPD_in_the_UKB-PPP_dataset_p_0_05_HEIDI_test_0_05

Genes (147): AAMDC, ACHE, ADA, ADAM12, ADAMTS8, ADAMTSL2, AKT3, ALDH5A1, APCS, APOA1, APOBR, APOE, ARFIP1, ARG1, ASPSCR1, BAMBI, BMP6, BST2, C5, CACNB3, CCL13, CCL2, CCL22, CD101, CD207, CD302, CD40, CDH5, CDH6, CEACAM1, CEACAM21, CEACAM6, CEACAM8, CHAD, CHCHD10, CLC, CLPS, CNTN2, COMMD1, CPB1, CPQ, CRNN, CRYBB1, CSF2, CSF3, CST3, CXCL14, CXCL17, DAG1, DBN1, DNAJB14, ELN, ELOA, ERBB2, ERI1, F11R, F12, F3, FCAR, FCER1A, FCGR2B, FHIT, GAS2, GATD3, GGACT, GSTP1, HIP1R, IGSF9, IL12B, IL12RB1, IL1RN, IL31RA, IL36G, IL7R, ITGAL, KEL, KIT, LAMP3, LILRA3, LILRB1, LILRB2, LMOD1, LONP1, LPA, LTB, MAMDC4, MAN2B2, METAP1D, MMP12, MMP8, MMP9, MOG, MST1, NCAM1, NCR3LG1, NEO1, NOS2, NTRK3, OPLAH, OXT, PCSK9, PEBP1, PLA2G2A, PLG, PLXDC1, PLXNB2, PPIE, PRDX6, PRG2, PRSS53, RIDA, SDC1, SERPINA6, SESTD1, SETMAR, SEZ6, SHH, SIGLEC9, SPARCL1, SPINT2, SSC4D, ST13, SUGP1, SUMF1, TANK, TCL1A, TEF, TIE1, TIGIT, TIMP3, TIMP4, TMEM25, TNFAIP8, TNFRSF10C, TNFRSF13C, TNFRSF6B, TNFRSF8, TNFSF8, TNN, TOP2B, TPSD1, TRAF2, TSPAN15, UBE2L6, VAV3, VCAN, WWP2
Column: MCO2-6-e70473-s001.xlsx-Supplementary_Data_16-Unnamed_10

Genes (128): AARSD1, ABO, ACRV1, ADAM15, ADAM8, ADGRE5, ADH1B, AGRN, ALDH3A1, ANGPTL7, APOE, APOH, BIN2, BLMH, C1orf56, C5, CCL17, CCL19, CCL26, CD22, CDH17, CEP43, CGA, COL6A3, COL9A1, CRYM, CTF1, CXCL16, DAG1, DDR1, DOK2, DRAXIN, DSC2, EBAG9, ECI2, EFNA1, EGFR, EHBP1, EIF5, ENO3, EPGN, EPHB6, EVI5, F2R, FAM3D, FKBP4, FLT3LG, FUT8, GALNT10, GALNT3, GCLM, GMFG, GSR, GSTA1, HAGH, HDDC2, HLA-DRA, HSPB6, ICAM5, IFNL1, IGF1R, IGFBP3, IL12B, ITGA6, ITGAL, ITGB2, KIF1C, KLK6, LACRT, LGALS3BP, LMNB1, LRCH4, LY6D, MAD1L1, MESD, MMUT, MST1, MTHFD2, MTHFSD, MUC16, MUC2, NCF2, NFATC1, NIT1, NOTCH1, NTF3, PBLD, PDCD1, PHLDB1, PKD1, PKD2, PLA2G7, PLXNA4, PLXNB2, PON2, PRSS53, PTPRB, PTPRF, RET, RPL14, SERPINF1, SERPINI1, SH3GLB2, SIRT2, SNAP29, SOST, SPARC, SPINK2, ST6GAL1, TAFA5, TGFA, TGOLN2, TIPE2, TLR3, TMEM106A, TNFAIP2, TNFRSF10A, TNFRSF17, TNFRSF4, TP53, TREH, TYMP, TYRP1, UBE2L6, VAT1, VWC2, WFIKKN1, WIF1
Column: MCO2-6-e70473-s001.xlsx-Supplementary_Data_16-Unnamed_19

Genes (124): ACOX1, ADAM15, ADH1B, AIF1L, ALDH3A1, APOBR, AREG, ASGR1, ASPSCR1, ATXN2L, BCL2L15, C1orf56, CASP8, CBLN4, CCN3, CD226, CD302, CDCP1, CDH17, CEP170, CEP43, CES1, CGA, CHL1, CLSTN3, COL9A1, CRYM, CXADR, DCC, DCTPP1, DDR1, DDT, DECR1, DKK3, DNAJC21, DSC2, EFNA1, ESM1, F2R, FCN2, FKBPL, GALNT3, GFRA3, GMFG, GNPDA1, GOLM2, GOT1, GSR, GSTT2B, GZMB, IDI2, IFNLR1, IGFBP6, IGSF9, IL18, ITGAL, KLRF1, LAMP3, LSP1, LYZL2, MASP1, MIF, NAGA, NECTIN2, NOMO1, NOTCH1, NUDT16, NXPH3, OMP, OPLAH, P4HB, PAMR1, PDIA3, PI3, PLA2G7, PLXNA4, PM20D1, PMM2, PMS1, PRDX1, PRKAR2A, PSAP, RAB44, REG3G, RNASE3, ROBO2, S100A13, S100A4, SCAMP3, SCARA5, SCGB1A1, SDHB, SEMA6C, SERPINB6, SETMAR, SFRP1, SMARCA2, SMOC2, SNAP29, SNCA, SOST, SPARC, SPINK2, SPON1, ST6GAL1, SULT1A1, SULT2A1, SUMF1, SUMF2, SUOX, TFPI, THPO, TIE1, TIPE2, TLR3, TNFRSF17, TPPP3, TSPAN8, UBE2L6, VAMP8, VCPKMT, VIT, VWC2L, XRCC4
Column: MCO2-6-e70473-s001.xlsx-Supplementary_Data_16-Unnamed_28

Genes (130): AARSD1, ACRV1, ADAM8, ADH1B, ANGPTL7, APOE, ASAH2, ATXN2L, BIN2, C5, CARHSP1, CCL17, CCL19, CD164, CD22, CDH17, CEP43, CGA, CLIP2, COL6A3, CPXM1, CRISP2, CRYM, CTHRC1, CXCL16, CXCL5, DAG1, DDR1, DOK2, DSC2, EBAG9, ECI2, EFNA1, EHBP1, EIF5, ENTR1, EPHB6, ERN1, EVI5, FAM3D, FKBP4, FNTA, FUT8, GALNT10, GIPC3, GMFG, GSR, GSTA1, HDDC2, HLA-DRA, HSPB6, ICAM2, IFNL1, IGF1R, IGFBP3, IL33R, IST1, ITGA6, ITGAL, ITGB2, KIF1C, KLK6, LAMP3, LGALS3BP, LRCH4, LRIG3, LY6D, MANSC4, MMUT, MPI, MTHFD2, MTHFSD, MUC16, NCF2, NHLRC3, NIT1, NOTCH1, NPDC1, NUDT16, PDCD1, PDIA3, PHLDB1, PKD2, PLXNA4, PLXNB2, PON2, PRKAR2A, PRSS53, PRTN3, PTPRB, PTPRF, PVALB, PZP, RAB44, REG4, RELT, RET, RNASE10, RPL14, RTN4IP1, SCAMP3, SELL, SEMA6C, SERPINI1, SH2B3, SH3GLB2, SIGLEC7, SNAP29, SOST, SPARC, SPINK2, ST6GAL1, TCL1A, TGFA, TGOLN2, TIPE2, TLR3, TMEM106A, TNFAIP2, TNFRSF10A, TNFRSF17, TNFRSF4, TP53, TREH, TST, TYRP1, UBE2L6, VAT1, VWC2, XRCC4
Column: MCO2-6-e70473-s001.xlsx-Supplementary_Data_16-Unnamed_37

Genes (111): AGXT, AHNAK, AMOTL2, ARG1, ATOX1, B3GNT7, BACH1, BAMBI, BOC, BOLA1, C4BPB, CALCA, CAPG, CCDC50, CCN4, CD109, CD14, CD207, CD40, CDSN, CEP170, CEP43, CLEC11A, CLIP2, CNPY4, CRIP2, CSPG4, CTBS, CTF1, CX3CL1, DAG1, DCTD, ECHS1, EFNA1, FCAMR, FGFR4, FHIT, FKBPL, FLT3, GALNT3, GFRA3, GGT1, GMPR2, GRP, GSTT2B, HBZ, HEG1, HLA-A, HMOX1, IFNAR1, IL12B, IL17RB, IL19, ITGAL, KIR2DL3, KLK15, KLK3, LGMN, LILRA6, LPO, LYSMD3, MAPK9, MARCO, MATN2, MBL2, MPI, MTIF3, MYOC, NAGA, NCS1, NECTIN2, NFKB1, NUDT16, OMG, OXT, PDCD6, PDLIM7, PENK, PLPBP, PLXNB2, PNLIPRP1, PPCDC, PRKAR2A, PRND, PROK1, PRSS27, PRSS53, PRSS8, PYDC1, RNASET2, RTN4R, SEMA6C, SHMT1, STK4, STX4, STX7, SWAP70, TACC3, TFPI, TGFBR3, TGOLN2, TIE1, TLR3, TNF, TNFSF11, TPK1, TPSAB1, TYMP, UNC5D, UPB1, VCAN
Column: MCO2-6-e70473-s001.xlsx-Supplementary_Data_16-Unnamed_46

Genes (8): ADAMTS7, CHRNA3, CHRNA5, CHRNB4, CTSH, HYKK, IREB2, PSMA4
Column: MCO2-6-e70473-s001.xlsx-Supplementary_Data_19-Supplementary_Data_19_Genes_regulated_by_colocalized_SNPs_identified_in_the_eQTLGen_database

Genes (46): AGER, ARMC2, ATF6B, C4A, C4B, CCHCR1, CHRNA3, CHRNA5, CTSH, CYP21A2, DDR1, DDX39B, HHIP, HLA-A, HLA-B, HLA-C, HLA-DMA, HLA-DMB, HLA-DOB, HLA-DQA1, HLA-DQA2, HLA-DQB1, HLA-DQB2, HLA-DRA, HLA-DRB1, HLA-DRB5, HLA-F, HLA-G, HYKK, IREB2, LST1, LY6G5C, MICA, NOTCH4, NPNT, PSMA4, PSMB9, RNF5, RPP21, SKIC2, TAP2, TNXB, TRIM10, TRIM26, VARS2, ZFP57
Column: MCO2-6-e70473-s001.xlsx-Supplementary_Data_22-Unnamed_4

Genes (48): AGER, AKR1B10, C1QA, C1QB, CAPS, CAV1, CCL20, CCL5, CD79A, CD79B, CDKN2A, CLDN5, COL1A1, CPA3, CREM, CRIP1, CXCL13, DCN, DEPP1, EMP2, FABP7, FCN3, FGB, FGFBP2, FGG, HMGB2, KRT19, KRT6A, LCN2, LUM, LYZ, MS4A1, NCOR2, NKG7, PCLAF, RARRES1, RPL41, S100A2, SCGB3A2, SFTPA2, SFTPC, SPON2, STMN1, TFPI, TMEM190, TPPP3, TPSAB1, TPSB2
Column: MCO2-6-e70473-s001.xlsx-Supplementary_Data_31-Unnamed_6

Genes (406): ACAP1, ACTB, ACTR10, AFF4, AIM2, AKAP9, ANXA11, APH1A, APOBEC3C, APOE, APP, ARGLU1, ARHGAP24, ARHGAP25, ARHGDIB, ARHGEF1, ARID1B, ARID5B, ARL6IP5, ARPC5L, ATF1, ATP2B1, ATPAF1, BANF1, BCL3, BCLAF1, BID, BIRC3, BLNK, BRD9, BTG1, BTG2, C1GALT1, CALCOCO2, CAMK2D, CCDC32, CCND2, CCT3, CCT4, CD37, CD40, CD59, CD74, CD79A, CD79B, CDCA7L, CDK5RAP3, CFL1, CHD7, CHMP1B, CHMP4A, CHPT1, CIAO2B, CKS2, CLEC2B, CLMB, CLTA, CNN2, COMMD6, CORO1A, CSK, CSNK1A1, CSNK2B, CTSZ, CXCR5, CXXC5, CYCS, CYTIP, DAD1, DAXX, DAZAP2, DCK, DCTN5, DDIT4, DDX3X, DHX15, DNAJB9, DOCK8, DPYSL2, DSE, DUSP5, DYNLL1, EAPP, EED, EEF2, EHD1, EIF1, EIF1AY, EIF2A, EIF2AK1, EIF3F, EIF3J, EIF4G2, ELK3, ENO1, EP300, ERBIN, ERV3-1, ETV6, FAM117B, FAM133B, FASTK, FASTKD4, FCGR2B, FERMT3, FKBP5, FLII, FMNL1, FOXO3, FRMD8, FXYD5, GADD45A, GADD45B, GALNT2, GAPDH, GAPT, GCLC, GID8, GNG5, GOLGA8A, GPBP1, GPM6B, GPX4, GRSF1, GSPT1, GUK1, H1-10, H1-2, H2AX, H2AZ1, HBB, HDAC5, HEBP2, HIPK2, HLA-A, HLA-DPA1, HLA-DQA2, HLA-DRB1, HLA-DRB5, HMGB1, HMGB2, HMGN1, HMGN2, HNRNPAB, HNRNPUL2, HSD17B12, HSP90AA1, HSP90AB1, HSPA1A, HSPA1B, HSPA8, HSPB1, HSPD1, HSPE1, HSPH1, ID3, IER5L, IFI30, IFIH1, IFITM2, IFNGR2, IFT57, IKZF3, IL13RA1, ILF2, INTS6, IRF2BP2, ISG15, ITGB1, ITM2B, ITPR1, JUNB, KDM4B, KHDRBS1, KLHDC2, KRCC1, LAT2, LAX1, LBH, LCOR, LCP1, LMBRD1, LSG1, LTB, LUC7L3, LYL1, MAGT1, MAP2K1, MAPKAPK5, MARCKSL1, MDH1, MIDEAS, MIF, MIS18BP1, MKLN1, MNAT1, MRPL23, MRPL40, MRPS34, MT-ATP8, MT-CO1, MT-CO2, MT-CO3, MT-CYB, MT-ND1, MT-ND2, MT-ND3, MT-ND4L, MT-ND6, MTERF4, MTF2, MTIF2, MTRFR, MYC, MYH9, MYL12A, MYLIP, NCOR1, NDUFAB1, NDUFS2, NFATC3, NFKB2, NFKBIA, NGDN, NKTR, NLRP1, NME3, NOC3L, NOP10, NPC2, NPM1, NR4A1, NRARP, NSMCE3, NUCLEOLIN, NUFIP2, PARP10, PBX2, PCBP1, PCF11, PDCD6, PDHA1, PDIA6, PFN1, PGK1, PIH1D1, PIP4K2A, PITHD1, PKIG, PLAAT4, PLP2, PLRG1, PNISR, PNPLA8, PNRC2, POLR1F, POU2F2, PPDPF, PPIA, PPM1B, PPP1CA, PPP1R18, PPP4R3A, PRDM2, PRDX1, PRR13, PSAP, PSD4, PSEN1, PSMA4, PSMB9, PSME1, PTBP1, PTPN12, PTPN6, PTPRK, PYCR2, RAB14, RAB5C, RAB7A, RABEP1, RAC1, RAC2, RALGPS2, RASGRP3, RASSF6, RELA, RELT, REX1BD, RGS19, RHOB, RNGTT, RNPEPL1, ROMO1, RPL17, RPL27A, RPL36, RPL36A, RPL36AL, RPL37, RPL37A, RPL38, RPL4, RPL8, RPL9, RPLP0, RPS10, RPS17, RPS21, RPS27, RPS29, RPS4Y1, RRP1B, RSL24D1, RUFY1, S100A11, SARAF, SCGB1A1, SCGB3A1, SCOC, SDCBP, SEC11C, SERPINB6, SERTAD1, SFSWAP, SFTPA1, SFTPB, SGK1, SH3BGRL3, SH3YL1, SIAH2, SIT1, SLC25A39, SLPI, SMARCD1, SMC6, SMDT1, SNRPD2, SOCS1, SP100, SPG11, SPG7, SPPL2B, SQSTM1, SRRM1, SRRM2, SRSF5, SSU72, ST3GAL5, STK4, STMN1, STRBP, STT3B, SUN2, SYNCRIP, SYVN1, TAF1D, TAF7, TBK1, TES, THEMIS2, TIMP1, TLR10, TMEM165, TMEM248, TNFSF9, TOB1, TPI1, TPM3, TRA2A, TRA2B, TRADD, TSC22D3, TSTD1, TTC7A, TUBA1B, TUBA1C, TUBB, TUBB4B, TYMP, UBE2L6, UBE2S, UBQLN1, UCP2, UNC119, USP7, VASP, VCL, VPREB3, VPS13C, WBP11, WDFY4, WDR43, XRCC5, XRCC6, YIPF4, YJU2B, ZBTB7A, ZFP36, ZFP36L1, ZMAT1, ZNF267, ZNF652, ZNF787, ZNF821, ZRANB2
Column: MCO2-6-e70473-s001.xlsx-Supplementary_Data_37-Supplementary_Data_37_Significantly_DEGs_FC_0_2_p_0_05_in_B_cells_between_Smokers_and_COPD_patients_in_dataset_GSE173896

Genes (430): AAMDC, ACP5, ACTB, ACTG1, ADA2, ADAM19, ADGRE5, ADK, ADRM1, AFF3, AGA, AGFG1, AGPAT5, ANK3, ANKRD28, ANXA2, ANXA6, AP1S1, APLP2, APOL6, APPL1, ARGLU1, ARHGAP18, ARHGDIA, ARL6IP5, ARPC1B, ARPC2, ARPC5L, ASPSCR1, ATOX1, ATP10D, ATP5F1A, ATP5F1D, ATP5IF1, ATP5MJ, ATP5MK, ATP5PF, ATXN1, B2M, BACH2, BCAP31, BCL2A1, BCL6, BCL7A, BEX2, BHLHE41, BIRC3, BRK1, BRMS1, BTG1, BTLA, BTNL9, C15orf40, C1orf162, C9orf78, CAB39, CALHM2, CAMK2D, CAND1, CAPN12, CAPN2, CAPZB, CARMIL1, CCDC141, CCDC167, CCDC85B, CCL5, CCND3, CCNH, CCR7, CCT7, CD22, CD37, CD52, CD55, CD59, CD63, CD69, CD70, CD72, CD79A, CD79B, CD82, CD83, CD99, CDCA7L, CEMIP2, CFL1, CFLAR, CHCHD10, CHORDC1, CHP1, CIB1, CKLF, CLEC2D, CLECL1, CLIC1, CLMB, CMTM6, CMTM7, CNOT1, CNPY3, COCH, COL19A1, COL4A4, COPE, CORO1A, CORO1B, COTL1, COX7A2, COXFA4, CPNE5, CPTP, CREBBP, CRELD2, CRIP1, CTSA, CTSD, CTSH, CXCR4, CYSLTR1, DAD1, DDX18, DDX5, DDX50, DEF8, DENND11, DGKD, DNAJB1, DPM3, DUSP22, EDF1, EEIG1, EIF2AK2, EIF2S2, EIF3A, ERGIC3, FCER2, FCMR, FCRL1, FCRL2, FCRL3, FERMT3, FKBP11, FKBP2, FLOT1, FNTA, FOS, FOSB, FOXO1, FOXO3, FOXP1, FUS, GADD45B, GAPDH, GBP2, GCLC, GLYR1, GNAI2, GPX4, GSTK1, HADHB, HBP1, HCST, HDLBP, HERPUD1, HLA-A, HLA-B, HLA-C, HLA-DMB, HLA-F, HNRNPUL1, HSF1, HSPA1A, HSPA1B, HSPA8, HSPD1, HSPE1, HSPH1, HVCN1, IAH1, ICAM3, IDS, IFITM2, IGBP1, IL2RA, IL4R, IL6ST, ISG20, ITGB1, ITM2C, JAK3, JUN, JUNB, KCNN4, KIF3A, KLF3, KLF6, KLF9, LAPTM5, LDHB, LGALS1, LGALS3, LIMD2, LMNA, LSP1, LY96, MAF1, MAGED2, MAML2, MARCKS, MAST4, MBNL1, MCOLN2, METTL5, MNDA, MRPS33, MRPS5, MT-ND3, MTCH2, MTERF4, MTPN, MYDGF, MYL12A, MZB1, NCF4, NCK2, NCOA7, NCOR2, NDUFA3, NDUFAB1, NDUFB11, NDUFB6, NEK6, NELFB, NFE2L1, NIBAN3, NIPSNAP2, NME3, NOP58, NUCLEOLIN, ORMDL1, P2RX5, PA2G4, PABPC4, PAICS, PARP1, PBRM1, PCDH9, PDCD5, PDE4B, PDIA6, PEA15, PEBP1, PFDN6, PFKP, PFN1, PGM1, PHF3, PKM, PLEK, PLEKHA2, PLP2, PLPP5, POLR2C, POU2AF1, PPP1R14B, PPP3CA, PRDM1, PRDM2, PRDX4, PRDX5, PRELID1, PSAP, PSMA5, PSMB2, PSMB3, PSME1, PTP4A2, PTPRC, PYCARD, PYCR2, RAC2, RACK1, RALGPS2, RAP2B, RAPGEF1, RB1CC1, RBM38, RCAN3, RCSD1, RECQL, REL, RHBDD2, RHOB, RHOF, RILPL2, RIPOR2, RNF181, ROMO1, RPL13, RPL15, RPL17, RPL18A, RPL23, RPL29, RPL35, RPN2, RPS11, RPS14, RPS19, RSL24D1, S100A10, S100A11, S100A4, S100A6, SAMSN1, SATB1, SAV1, SCIMP, SCNM1, SDF2L1, SDHAF2, SEC11C, SEC62, SEL1L, SELENOM, SELENOS, SERPINB6, SH3BGRL3, SH3GLB1, SLA, SLAMF6, SLAMF7, SLC25A1, SLC2A1, SLC38A1, SLC3A2, SLC75A1, SLC9A7, SMAD2, SMARCB1, SMIM14, SNRPD3, SNX9, SON, SORL1, SOX4, SPPL2A, SRGN, SS18L2, SSBP2, SSPN, SSR3, SSR4, ST3GAL1, ST3GAL5, STK4, STOML2, STRAP, SUPT20H, SWI5, SYNE3, SYNGR1, SYVN1, TAPT1, TATDN1, TBCB, TBCC, TCEA1, TCF7, TCIRG1, TCL1A, TEX9, TFRC, THRAP3, TIAM2, TIMM8B, TIMP1, TLE3, TLR10, TMA7, TMED5, TMEM123, TMEM160, TMEM258, TMEM273, TMSB10, TMSB4X, TNFRSF13B, TNFSF9, TOLLIP, TOMM20, TRANK1, TRMT112, TSC22D3, TSG101, TSPAN13, TUBA1B, TUFM, TXN, TXNIP, UBC, UBE2E1, UBE2I, UBE2J1, UBE2N, UBL5, UBN1, UBR3, UFC1, UNC13D, UQCR11, UQCRC1, UROS, USP48, UTRN, VASP, VAV3, VIM, VTI1B, XBP1, YBX3, YJU2B, YME1L1, ZBTB11, ZBTB38, ZFP36L2, ZNF318, ZNG1A
Column: MCO2-6-e70473-s001.xlsx-Supplementary_Data_38-Supplementary_Data_38_Significantly_DEGs_FC_0_2_p_0_05_between_CD27-Positive_and_CD27-Negative_B_Cells_in_dataset_GSE173896

Paper: PMC12685611 (part 2 of 3)
